Paper: PMC3619090
Gene lists read by software from the paper's tables and supplementary files (Rummagene). Names were converted to human gene symbols, whatever the organism studied; row order is not kept.

Column: jcav04p0296.nxml--Symbol
Caption: into ARCaP cells regulated the expression levels of a panel of inflammatory genes (Table **1**)  Fold change of most affected inflammation-associated genes in MMP-26 sense cDNA- and antisense cDNA-transfected ARCaP cellsIL10RBCCL23C4ACXCL14IL8CCL11CCL2CXCL1CXCL2CCL17CCL4CXCL3CCL7CCL3CCL16CXCL5IL1R1LTBCCL15IL1F6CXCL6CCL21CCR2CCR4CCR5IL9R
Genes (26): C4A CXCL6 IL10RB CCR4 CXCL5 CXCL14 LTB CCL7 CCR5 CCL21 CCL4 IL9R CCL2 CCR2 CCL23 CCL3 CCL17 CXCL8 CCL15 CXCL2 IL36A CXCL3 CCL11 CCL16 CXCL1 IL1R1
